Paper: PMC9257180
Source: Rummagene, which extracts columns of genes from supplementary tables. Genes are given as human symbols even where the study used another organism, and not in the table's order.

Column: Table_3.XLSX-Sheet1-Table_S3_The_DEGs_between_early_and_advanced_atherosclerotic_samples
Caption: Click here for additional data file
Genes (162): EPB41L3, CD68, HLA-DRB1, CD83, EVI2A, CPVL, CSF1R, SLAMF8, ARL4C, IL7R, HP, ATP1A2, GPR34, TMEM35A, RARRES1, MMP9, FPR3, ITGB2, HLA-DMB, RGS1, ZNF521, ALOX5AP, BAMBI, F13A1, CASQ2, ADORA3, HS3ST2, CHI3L1, PLCXD3, LGR6, MYOCD, AMIGO2, PLA2G2A, MYO1F, CSF2RB, LY86, CCL19, PLTP, CD52, LY96, GPR183, BCL2A1, KCNK17, C5AR1, C1QA, SLC16A6, SH3BGR, ACADL, CD163, IFI30, FCGR3A, FERMT3, COXFA4L3, HLA-DRB5, C4B, ANGPTL1, CCL3, GIMAP7, FBP1, MARCKS, HCK, SLC18B1, CHI3L2, RRM2, IGLL5, CLEC5A, MXRA5, CFI, VSIG4, ADAMDEC1, CNTN4, CCL18, COLEC12, CD14, C1QC, NEXN, CYTIP, MS4A6A, HLA-DPA1, JCHAIN, LAPTM5, IL10RA, RNASE6, MS4A7, C3AR1, C1QB, NCF2, GIMAP6, VAMP8, CAPG, FCER1G, PLD5, CCDC146, CRYBG1, TNFSF13B, FCGBP, CD86, HLA-DMA, P2RX7, ST6GAL2, MS4A4A, TMEM176A, GMFG, BCAT1, FCGR2B, CCR1, FABP5, ADRA2A, APOE, IER3, HCLS1, CCL4, HTR2B, MMRN1, PNMA8A, LAIR1, PYCARD, TNFAIP3, AQP9, MMP12, SNX10, GIMAP4, GIMAP2, KCNT2, RAC2, TOX2, CTSS, LCP1, ARL4A, MRC1, CXCL14, ACP5, CXCL16, SYNC, TPH1, ADAP2, VCAM1, CTSC, CNN1, HLA-DRA, CYP1B1, CXCR4, TLR2, BTC, CORO1A, REEP1, MARCO, TYROBP, NPL, SPP1, POU2AF1, CCL8, HMOX1, IRF8, MPEG1, TREM1, PLEK, PLA2G7, CTSB, EVI2B, THEMIS2, SGK1
